Paper: PMC10971783
Source: Rummagene, which extracts columns of genes from supplementary tables. Genes are given as human symbols even where the study used another organism, and not in the table's order.

Column: pone.0300189.s003.pdf-9-S33
Genes (6): RPS29, RPS28, RPS26, HTR1E, RPS27, FAU

Column: pone.0300189.s003.pdf-10-S25
Genes (8): RPS24, RPS16, RPS23, RPS18, RPS19, RPS17, RPS21, RPS20
